Paper: PMC2676215
Gene lists read by software from the paper's tables and supplementary files (Rummagene). Names were converted to human gene symbols, whatever the organism studied; row order is not kept.

Column: v1.xml-Table_1-Gene
Genes (6): PDGFRB PDGFC PDGFD KIT PDGFB PDGFRA
